Gene lists read by software from the paper's tables and supplementary files (Rummagene). Names were converted to human gene symbols, whatever the organism studied; row order is not kept.

Genes (12): B2M, COL1A1, CTSB, CTSD, CTSF, HEXA, HPRT1, LAMP1, LAMP2, MCOLN1, TIMP1, TPP1
Column: MGG3-7-e844-s001.docx-0-Gene
Caption: Cycler 480 system (Roche). Primer sequences are available in Supplementary Table 1 in Data **S1**  Click here for additional data file

Paper: PMC6732269
